Paper: PMC6155188
Gene lists read by software from the paper's tables and supplementary files (Rummagene). Names were converted to human gene symbols, whatever the organism studied; row order is not kept.

Column: molecules-22-00383.nxml--Name
Caption: sequencing followed a previously published protocol [39,40,41]. Top 6 sequence classes are listed in **Table 2**  Sequences of top 6 aptamersGP1GP2GP3GP4GP5GP6
Genes (5): CD36, GP2, GP5, GP6, GTPBP1
